Paper: PMC6417194
Source: Rummagene, which extracts columns of genes from supplementary tables. Genes are given as human symbols even where the study used another organism, and not in the table's order.

Column: 40425_2019_541_MOESM2_ESM.docx-1-Epitope
Caption: cancer (HGSC); D, metastatic melanoma (MM); E, mixed advanced solid tumors (MST) (Additional file **2**)  Table S1. INSPIRE patient baseline characteristics. Table S2 Optimized flow cytometry panels for INSPIRE. Table S3 Status of patients as of the June 1, 2017 data cut-off. Table S4 Adverse events by cohort. Table S5 c index, p values, and false discovery rates (FDRs) for all parameters that were presented in Figs. 4 and 5. (DOCX 52 kb)
Genes (14): IL7R HAVCR2 LAG3 CD274 CD8A TNFRSF9 ENTPD1 TIGIT CD19 ITGAE NCAM1 CD4 CD28 FOXP3
